Paper: PMC6089892
Gene lists read by software from the paper's tables and supplementary files (Rummagene). Names were converted to human gene symbols, whatever the organism studied; row order is not kept.

Column: 41598_2018_Article_30394.nxml--Gene_Name
Caption: locations and Gene Ontology information. These proteins are believed to be important in different cancers43–4**9**  Results of each method for 8 selected protein (Nuc = Nucleus, Cyt = Cytoplasm\Cytosol, Mem = Membrane, Mit = Mitochondrion, ER = Endoplasmic Reticulum, ExR = Extracellular Region, Per = Peroxisome, GA = Golgi apparatus)TK1ZNF385BELOVL1TBX3BUB1PRC1CCNE2CHAF1B
Genes (8): BUB1, CCNE2, CHAF1B, ELOVL1, PRC1, TBX3, TK1, ZNF385B
